Paper: PMC12628764
Source: Rummagene, which extracts columns of genes from supplementary tables. Genes are given as human symbols even where the study used another organism, and not in the table's order.

Column: FO-016-D5FO03349G.nxml-Table_4-Gene
Genes (7): SULT1C4, SLCO1B1, UGT1A1, PON1, SULT1A1, ABCG2, COMT

Column: FO-016-D5FO03349G-s001.pdf-33-Gene_name
Genes (7): SLCO1B1, ABCB1, CYP1B1, CYP19A1, HACE1, ZKSCAN5, ZNF655

Column: FO-016-D5FO03349G-s001.pdf-34-Unnamed_15
Genes (10): CYP1B1, IL27, HACE1, SLCO1B1, ABCC2, ABCB1, SULT1C4, CYP19A1, CNNM2, ABCG2

Column: FO-016-D5FO03349G-s001.pdf-35-CYP3A
Genes (10): COMT, CCDC170, HACE1, SULT1A1, SLCO1B1, LCT, BORCS7, ABCC2, BAIAP2L1, ESR1

Column: FO-016-D5FO03349G-s001.pdf-36-Unnamed_14
Genes (8): PON1, ARPC1A, ABCC2, CYP17A1, COMT, SHBG, CYP19A1, HACE1

Column: FO-016-D5FO03349G-s001.pdf-37-Unnamed_16
Genes (8): GCKR, SULT1A1, CYP19A1, PON1, ESR1, JMJD1C, ATXN2L, ABCC2
